Gene lists read by software from the paper's tables and supplementary files (Rummagene). Names were converted to human gene symbols, whatever the organism studied; row order is not kept.

Genes (365): A2ML1 ABCA10 ABCC10 ACAN ACTN2 ACVR1B ADAM9 ADAMTS16 ADAMTSL3 ADCY9 ADGRV1 ADORA1 ADRA1A AFF2 AGMO AGRN AICDA ALAS2 ALDH3B1 ALDH8A1 AMER1 AMPD1 ANGPT1 ANK3 ANKK1 ANKRD11 ANKS6 AP4M1 APC APOB AR ARHGAP45 ARHGEF11 ARHGEF6 ARID1B ART4 ASPM ASXL1 ATM ATP1A2 ATP2A1 ATP2B4 ATXN1 BCAT1 BCL2A1 BFSP2 BMP10 BRWD1 C3AR1 CACNA1E CACNA1G CACNA1H CAMKK2 CC2D1A CCDC170 CD209 CD8A CDC27 CDH23 CDK16 CEP152 CEP41 CHD6 CHD8 CHRM3 CHRNB2 CHST11 CHST13 CLCN1 CNNM2 CNR1 CNR2 CNTNAP4 CNTNAP5 COG6 COL11A1 COL12A1 COL14A1 COL5A1 COL6A2 COL6A5 CPT2 CR1 CREB3L3 CSMD1 CSMD3 CSPP1 CUX2 CXCL12 CXCR4 CYP39A1 CYP4A22 DARS2 DCHS2 DDR2 DISP1 DKK2 DLC1 DNAH11 DNAH5 DNAH9 DOC2A DOCK9 DRC5 DTD1 ECEL1 EPHA2 EPHA7 EPX EVC EVC2 EYA1 FAT4 FBXW11 FBXW7 FCER1A FCN3 FGB FH FLG FOXA3 FOXC1 FOXG1 FOXP1 FOXRED1 FPR1 FREM1 FRMPD4 FUT3 FUT7 GABRA1 GABRG2 GAD1 GAL3ST3 GDF3 GHRH GLI3 GMIP GRM6 GRM7 HAND1 HCK HEY1 HGF HHAT HJV HOXA1 HOXD10 HRC HRH3 HTR1A HVCN1 IDE IKZF1 IL11RA IL12RB1 IL17RD IQGAP1 ITGA3 ITGA9 ITIH6 JAG1 JMJD1C JPH3 JUN KCNH2 KCNJ12 KCNJ9 KCNS3 KDR KLF10 KRAS LAMA3 LARGE1 LDLR LRSAM1 LTBP4 LTN1 MAF MAGI1 MAP2 MAP2K4 MAP6 MASP1 MAST4 MDH1 MDN1 MEST MET MGAT2 MMAB MMP3 MN1 MPDZ MRPS9 MRTFA MS4A1 MTNR1A MTOR MTRFR MYH7 MYL2 MYPN MYT1L NAGS NBEAL2 NCALD NCAM1 NCK2 NCOA1 NDOR1 NEBL NFKB1 NHEJ1 NKX2-3 NLGN2 NLRP12 NLRP14 NOS1 NPAP1 NPAS3 NPAT NPR3 NRAS NRG1 NTF3 OBSCN OBSL1 ODC1 OTOG PAX4 PAX5 PAX7 PCARE PDE4B PER2 PHEX PIK3CA PLA2G6 PLAUR PLCB4 PLCE1 PLEC PLG PLTP PNKP PNPLA6 POP1 PRDM16 PREX2 PRICKLE1 PRICKLE2 PROKR2 PROZ PRPH PTCH1 PTGDS PTPRB PTPRQ RAD1 RAD54B RB1CC1 RDX RGS6 RIMS1 RNF213 ROBO2 ROCK2 ROS1 RP1 RPGRIP1L RPL10 RSPO4 RUVBL1 RYR2 RYR3 SACS SALL4 SCN10A SCN2A SELL SETD2 SETDB2 SETX SGCD SGK1 SIGLEC12 SLC10A1 SLC19A1 SLC22A11 SLC22A12 SLC25A19 SLC25A31 SLC26A1 SLC2A1 SLC2A10 SLC4A5 SLC5A2 SLC6A11 SMAD4 SMAD7 SMARCA4 SMPX SNTA1 SORL1 SOX3 SOX9 SPRR3 SPTA1 SPTAN1 SPTB SRD5A2 SRGAP2 ST3GAL5 STAMBP STAT3 STAT5B STOX1 STS STXBP2 SULT2A1 SUPT6H SYNM TACR3 TCF7L2 TECPR2 TENM3 TENM4 TEX14 THBS2 TLL1 TNC TNKS TNNI3 TP53 TPI1 TPM3 TRAF3 TRERF1 TRIO TRPC4 TRPM3 TRPV3 TTN TUBAL3 TYK2 UNC80 USH1C VAX1 VPS13B WAC WDFY4 WHRN WNT7A ZC4H2 ZCCHC8 ZDHHC15 ZFHX3 ZFHX4 ZFPM2 ZIC1 ZIC4 ZNF33A ZNF469 ZPBP2
Column: sj-xlsx-1-tct-10.1177_15330338241252706.xlsx-biopsy_mutations-Gene_refGene

Genes (105): ABCC5 ABCG2 ACTN2 ADAMTS16 ALK APC ASTN2 AVPR1A BCHE BRAF BRCA1 BRCA2 C6 CACNA1E CDH12 CDH8 CDKN2A CHRM2 CNTNAP2 CPZ CSMD1 CSMD3 CTNNB1 CTNND2 CYBB DCLK1 DLGAP2 DMD DOCK3 DPYD DSC3 DSCAM EGFR EPHA5 ERBB2 EYS FBN2 FBXW7 FOXG1 GBA3 GJA8 GPR139 GRIK3 GRIN2B GRM1 GRM5 GRM8 HCN1 HCRTR2 HTR1A HTR2C IL7R INSL3 KCNA5 KCNJ3 KIF17 KIT KRAS LRFN5 LTBP4 MAP2 MAP7D3 MET MKRN3 MYH7 MYT1L NFE2L2 NLGN4X NLRP3 NPAP1 NR0B1 NRAS NRXN1 OPRD1 PAX6 PCDH15 PDGFRA PDYN PHACTR1 PIK3CA PIK3CG POLE RET RFX5 RNASE3 ROBO2 ROS1 SLC6A5 SLC8A1 SLITRK1 SMAD4 SOX9 SPTA1 STK11 THSD7A TNR TP53 TRPS1 UGT1A1 USH2A VPS13B WIPF1 ZFPM2 ZIC1 ZIC4
Column: sj-xlsx-2-tct-10.1177_15330338241252706.xlsx-Avenio_FocusedExome_overlap-Genes

Paper: PMC11104029
